Paper: PMC4008305
Gene lists read by software from the paper's tables and supplementary files (Rummagene). Names were converted to human gene symbols, whatever the organism studied; row order is not kept.

Column: 1755-8794-7-12-S2.xlsx-DM_loci_list-genes
Caption: was preserved (namely: {WRST ∪ FET} ∩ {mean ∪ median}), listed in Additional file **2**  Additional file 2Table of the DM  Click here for file
Genes (75): DYDC1 KDM2B KALRN NMNAT3 PTN DCHS2 TGFBR3 SRPK2 ACAT2 PRDM16 ZNF714 FAM20C AFDN OSBPL5 NTPCR THSD4 CACUL1 ALOX12 TMEM72 RBMS3 TMEM165 PRKAR1B COLEC11 RAP1A RBMS1 DBH NID1 MT2A SMYD3 OR5H15 HECW1 LGALS13 TAS1R3 ERICH1 VPS72 FGFR2 TRIO LAMB1 DIPK1B CARMIL1 NPHP4 TRPS1 DIP2B DEGS2 LRRC27 PSORS1C1 OR52B4 SULT1C2 SPRED2 FRMD4B BRDT CCDC154 FARP1 ATP11A PTPN14 RIN3 ATXN7L1 MUC5B PYCR3 DCC SULF2 KCNG2 COL18A1 HLA-DQA1 FHIT SLC47A2 RNF39 EEIG1 PROZ CLYBL BARX2 GZMK WWP2 LCLAT1 HLA-E

Column: 1755-8794-7-12-S3.xlsx-DE_mRNAs-DE_settings_FC_2_intersection_of_3_replicates
Caption: differentially expressed genes (DEs) in each comparison, leading to 478 DE genes (Additional file **3**)  Additional file 3Differential results for mRNA data  Click here for file
Genes (241): SLC12A2 RGL1 UQCR11 ETF1 DDAH2 CFAP36 ASB2 ERCC6L TTC1 PLPP1 LAIR2 BAMBI MIA3 GATM SPINK4 DMGDH SLC13A4 PRKD1 NDRG1 LPA MLLT11 FRMD4B RBM47 SELENOM ZIC2 DRC2 ALPK2 CD3D EIF3D ST3GAL5 STAR TAF10 AMACR QPCT RHOG OPN3 SMPD1 HCCS LEF1 CAMSAP2 ERP27 STBD1 GATA6 KITLG RCN1 POLR1F GLIPR1 HRK WT1 COX7B CLCN4 MYO6 SLC7A9 SLC30A1 VDR MRPL17 POLRMT FJX1 SERPINB1 MYG1 ISG15 CYSTM1 ATG5 HIVEP2 ADM2 RBP2 ITGAX TMEM200A VPS33A SEMA6A HSPA12A TWF1 PDE8B PLA2G2A RAMP1 TCTN1 WDR13 PLA2G1B CRYM CLCN5 COLGALT2 AIF1L HMOX1 UPRT RAB24 STK10 CHI3L1 DUSP6 ASB4 PROM1 PFKFB4 BOP1 OAS1 TMEM117 ACE2 GRAMD2B GPNMB SYTL2 ASPHD2 POLN NDUFS4 TMEM131L PNLIPRP2 PLP1 SYAP1 ATP6V0E1 GID4 CLTCL1 LHX1 BHMT KCNMB4 GRB14 TNFAIP8 CKM SMYD2 FGF13 COPG1 GLRX MIER2 ADAM22 MAOA ANKHD1 HOXD4 SNX10 PCSK5 CD55 KIF17 GAL3ST1 MDM4 ODAD4 WWC1 IFI27L2 BCL11A PARP9 GGA1 ZNF490 MVP RAB3B FARSA RABL6 SLU7 KIF3A ITGB3BP ARRDC4 APOA4 MCF2 TSPAN8 GPSM3 LMCD1 RYR2 GAS7 MRPL36 UGT1A6 COLEC11 ADM FAM174C COTL1 FXYD2 RBP1 COL2A1 CCDC92 ENPP2 CARS1 FNDC4 POF1B SGK2 RAC2 TUBB2A HOXC13 TSPAN12 ERO1B EREG SCGN ODAM POC1B TENT5A TRIM2 SEMA3A BAAT DNAH17 FBXW11 CPA6 ZNF75A ADGRL1 CA9 PHLDA1 SETBP1 SOX4 HEY1 HOXA10 FKBP11 SPINK1 INTS11 FGB SIGIRR ACOT13 STEAP2 CD24 BHLHE40 ALDOC PPM1B PAK1 EGFR RIOK2 CSRNP2 NUAK1 ZAP70 CKMT2 CDH16 GUCA2A NEB BHMT2 AMOT PELO MICAL2 ITGA3 PODXL XRCC4 MYOF NRBP1 PANK3 ZFYVE28 RGS5 MFNG AMMECR1 IFITM1 LPIN1 TM4SF4 TIMP1 SIL1 RSPH14 DYNLT3 PAM ABCB1 SH3RF2 GRB10 PFKFB3 ISM1 CDKN2A DYSF ABCC11

Column: 1755-8794-7-12-S3.xlsx-DE_mRNAs-Unnamed_1
Caption: differentially expressed genes (DEs) in each comparison, leading to 478 DE genes (Additional file **3**)  Additional file 3Differential results for mRNA data  Click here for file
Genes (209): SOWAHC TANC1 TGOLN2 FAM117A PCOLCE SNN PCK2 TBC1D4 TNFRSF10B ACYP2 TNFSF10 SEMA3G ZNF512B CYP24A1 ZNF217 DBT NFIB HMBOX1 HIGD1A EIF2AK3 FZD4 ACSM2A TMEM50B BPIFB2 PAPPA CTSB LPCAT2 SFT2D3 DLG1 PIP5K1B AMDHD1 SLC35F5 ZNF394 BEX1 NLRP1 POU4F1 USP34 SEC23A PUDP NMB ACSL4 ABAT LITAF MYLK EMP2 IPO5 CCL20 ZCCHC2 FANCL ISM2 GPX3 AKR1D1 ADHFE1 SLC39A14 ERLIN1 RNF114 ZNRF1 ARID5B FADS2 NRAS AP1M2 ANTXR1 EFNA1 TMEM106A GLS2 COL5A1 LMAN2L JAM3 IGDCC3 GBP2 RMND5A VWCE B4GALT5 MLXIPL MTSS1 ENPP1 ATM UBFD1 TXNDC11 ACSL5 FANCD2 ATF2 PRLR SEMA3B CDCA7 FGL1 ITSN1 SORL1 CST3 CTTN ARMH3 CRLF1 TBK1 ASAH1 SHBG IGFBP4 A1BG NDUFB5 SLC2A9 DLC1 SAA4 SLC30A3 MAP3K20 TNFRSF10D BEX3 PODN GSN ITIH2 MRPL11 PLPBP SCD DKK1 APLP2 COL18A1 MBL2 GPC6 SERPINA7 ADAMTSL4 ATP7B CRIP1 SEZ6L2 MRPS25 MB21D2 ARHGEF3 GNG4 ACY3 ZNF117 MRAS ABHD12 CX3CL1 ATP11A SMIM19 SPARC VAMP5 SULF2 CBS TMEM60 ATF7IP2 NLGN4Y SP110 NEDD4L APOL1 STMN3 THOC6 TIMP3 UBASH3B ADH5 GPC3 F11 HP TMPRSS2 ACTA2 MED17 APOC3 ZNF551 NAGPA ALCAM AS3MT LYZ UBD DHRS4 CTSH PRAP1 TMTC4 TM7SF2 COCH TTYH1 ANXA3 CWF19L2 RETSAT ASPHD1 CHEK1 EIF4A1 ALDH6A1 MAGEH1 FNBP1 HYOU1 TJP3 PID1 APOM FADS1 FREM1 SESTD1 NECTIN3 POGLUT1 FABP1 TM4SF5 DLK1 ACSM3 KIF15 SHANK2 TNFRSF11A TFPI HNMT PIEZO2 CP NPVF RHOU TGFBI GREB1 ITGAV BCAN MYRF PPA2 ANGPTL1 ARL6IP1 LIPG PIGZ FST
